Paper: PMC3025437
Gene lists read by software from the paper's tables and supplementary files (Rummagene). Names were converted to human gene symbols, whatever the organism studied; row order is not kept.

Column: scrt35-S1.XLS-Sheet2-Gene_Symbol
Caption: expression in HUVECs we used Affymetrix DNA microarrays. The set of Affymetrix Human Genome U**1**  Additional file 1Excel file. List of Affymetrix probe sets with expression values changed more than two-fold (t-test, P-value < = 0.05) for HUVECs treated with vWF (4 μg/ml vWF, four hours) vs. HUVECs maintained in HBSS (four hours)  Click here for file
Genes (89): ABCC6 ADAMTS9 ATG7 ATP10B AXIN2 BMPR1B C19orf12 C20orf96 CCDC134 CD36 CDKN1C CELF4 CEP128 CEP97 CFDP1 CHST15 COL3A1 CUBN DAAM1 DHH DIXDC1 DUSP15 EDNRB EGR1 EHMT2 EML6 EXOSC6 FABP3 FANK1 FBXL20 FBXO32 FGF17 FRMD3 FZD1 H4C5 HDDC2 HS6ST3 IGL IL18 IRF6 KLC1 KLHL28 LUZP2 MAB21L4 MAN1C1 MAST3 MCTP2 MMP17 MROH8 MYOZ3 NAT16 NKX6-2 NTNG1 ODAD2 PIEZO2 PSD3 PTHLH PTPRK RAI2 RBM33 RBM41 RHPN1 RNF175 SAXO5 SERPINA5 SKIL SLC16A6 SLC25A15 SLC39A3 SLC4A1 SLC6A15 SMAD6 SMTNL1 SNF8 SPATA31H1 ST7L SUFU SULF1 TFR2 TGFBR3 TGM2 TMEM198 UNC5C WDR1 ZIK1 ZKSCAN3 ZNF341 ZNF462 ZNF704

Column: scrt35-S2.XLS-Sheet1-Gene_Symbol
Caption: HUVECs we used Affymetrix DNA microarrays. The set of Affymetrix Human Genome U133 Plus **2**  Additional file 2Excel file. List of Affymetrix probe sets with expression values changed more than two-fold (t-test, P-value < = 0.05) for HUVECs treated with vWF (4 μg/ml vWF, four hours) vs. HUVECs maintained in EGM2 growth media  Click here for file
Genes (323): AAK1 ABCB11 ABCC2 ABHD6 ADAM12 ADAM29 ADAMTS1 ADAMTS5 ADAMTS9 ADAMTSL1 AGR3 AHCTF1 AK1 ALPL AMD1 ARHGAP22 ARHGEF5 ARL11 ASB13 ASPM ATF3 ATG7 ATP11A B3GNT5 BCL2L11 BDNF BMAL2 C17orf67 C1orf56 C2 C2orf68 CACNA1C CACNA1E CALD1 CAPS CATSPERD CBLB CC2D1A CCDC181 CCNG2 CD47 CD69 CD8B CDC6 CDKL3 CLYBL CNGA3 CNOT2 CORIN CREBRF CREBZF CSF3 CXCR4 CYB5D1 DAAM1 DCAF7 DCAF8 DNAH11 DRD2 DYRK2 EDA2R EFNA1 EGLN3 EGR1 EPC2 ESPN ESS2 ETV1 EWSR1 EZHIP FAM120C FAM124A FAM217B FAM86B1 FBXL20 FBXO3 FBXO31 FBXO32 FCAR FDXACB1 FLG2 FMN2 FMO5 FNIP1 FNTB FOS FOXB1 FRMD4B FXYD3 GABARAPL1 GABRA1 GADD45B GALNT13 GARIN4 GBP6 GIMAP5 GIT2 GNB1L GNGT1 GNRH1 GPC4 GPR37 GPR45 GSE1 GULP1 HAS2 HIVEP1 HMGA2 HOXD13 HS6ST3 ID2 IFT70A IGFBP5 IGSF10 IL18 IL9R INF2 ING1 INHBA INSR JMY JUN JUNB KCNIP2 KCNN2 KDM7A KLF4 KLHL24 KLHL41 L3MBTL1 LCAT LIN28B LPAR5 MACF1 MAFK MAG MAP2K5 MARVELD3 MBLAC2 MED13L MERTK MICAL2 MICOS10 MIXL1 MLKL MLLT10 MRPS12 MS4A7 MSS51 MTCP1 MUC20 N4BP2L2 NAALADL2 NAGS NCAM1 NCR3LG1 NF1 NFIB NOL3 NSUN3 OBSL1 ODF2L ODR4 OGA P2RX6 PAPPA PARP10 PATL1 PCDH10 PCNX1 PDCD6 PDE4D PDE9A PDLIM7 PELI1 PHF10 PHLDB2 PIK3C3 PIK3CA PIK3R1 PLD4 PLD5 PLEKHF1 PLEKHG7 PLK2 PLK3 PLK4 PLPP3 PLXNB1 PNISR PNRC1 PODNL1 POLR1B POLR1G POMGNT2 POU2AF1 PPAN PPARA PPL PRDM15 PRKAA2 PRR3 PRR5L PSG2 PTGIR PTPRN2 QRICH2 RAB38 RAD21L1 RALGPS2 RARB RECQL4 REPS1 RERE RGS4 RHD RICTOR RIOK2 RNF181 RNF44 ROR1 RP1L1 RPAIN RPL5 RPP25 RPS6KA5 RRS1 RSL1D1 RSU1 RTCB RTP4 S100A4 SAMD5 SATB2 SBSPON SCEL SCIN SEMA6A SENP7 SEPHS2 SERPINA5 SERPIND1 SERPINE1 SFTPD SH3GLB2 SIGLEC16 SKIC8 SKIL SKP2 SLC26A7 SLC35B4 SLC7A8 SLF2 SLX4 SMIM43 SMTNL1 SNAPC1 SORBS2 SORD SOX6 SPAG16 SPATA17 SPEF2 SPRED2 SRC SRSF8 STAMBPL1 SULT1C2 SURF2 SVBP SYDE2 SYNPO2 SYT9 TACSTD2 TAGLN TBXAS1 TCF12 TGFB2 THBD TIMM8A TM4SF1 TMEM144 TMEM198 TMEM234 TNFRSF10C TNK2 TPM1 TRA2A TSC22D2 TSEN2 TTBK2 TTC39C TTLL5 TXNIP TXNRD2 UBALD2 UGCG ULK4 UTP3 VAMP2 VMP1 VPS13D WDR48 WDR59 YPEL1 ZACN ZBTB24 ZC3HAV1 ZDHHC1 ZDHHC13 ZFAND6 ZFP36 ZNF114 ZNF233 ZNF302 ZNF345 ZNF398 ZNF41 ZNF44 ZNF609 ZNF668 ZPLD1 ZSCAN20
